Paper: PMC6923859
Source: Rummagene, which extracts columns of genes from supplementary tables. Genes are given as human symbols even where the study used another organism, and not in the table's order.

Column: 12864_2019_6360_MOESM7_ESM.xls-Transcription_Factors_-_Table_1-Table_S7_Transcription_factors_TFs_prediction_for_resistant_hosts
Caption: to Ap1 family members, such as c-Fos, JunB, Fra1, FosB, and Fra2 (Additional file **7**)  Additional file 7: Table S7. Transcription factors (TFs) prediction for resistant hosts. Network analysis predicted potential TFs underlying the regulation of gene expression, based on the variation of TopDEGs. The output file was manually-curated, and only TFs found in cattle were classified according to their z-score. TopDEGs TFs were also indicated with their respective modulation and statistical significance. Network object name: network object name in MetaBase®; Actual: number of network objects in the activated dataset(s) which interact with the chosen object; n: number of network objects in the activated dataset(s); R: number of network objects in the complete database or background list which interact with the chosen object; N: total number of gene-based objects in the complete database or background list; Expected: mean value for hypergeometric distribution (n*R/N); Ratio: connectivity ratio (Actual/Expected); z-score: ((Actual-Expected)/sqrt(variance)); p-value: probability to have the given value of Actual or higher (or lower for negative z-score); Input IDs: original probe/gene IDs in the activated dataset(s); Signal: variation of gene expression in log2 FC; p-value2: statistical significance in the differential expression analysis. (XLS 52 kb)
Genes (74): AHR, ARNT, BACH1, CREB1, DBP, DLX3, E2F5, EGR1, EGR3, ELF1, ELF3, ELF4, ESR2, EVX1, FLI1, FOXE1, FOXJ2, FOXP2, GFI1, HAND2, HES1, HIF1A, HMG20A, HOXB13, HSF1, IRF1, IRF5, KLF4, LHX2, LMX1B, MAFG, MEF2A, MEF2C, MITF, MTA1, MYOD1, MYOG, NFAT5, NFIA, NFIB, PAX6, PAX8, PPARA, PPARG, RARA, RARB, RARG, RUNX2, RXRA, SMAD1, SMAD2, SMAD3, SMAD4, SP1, SP3, SP4, SP7, STAT1, STAT3, STAT5B, STAT6, TEAD1, TFCP2, TFE3, TRPS1, TSHZ1, USF1, USF2, VDR, YY1, ZFP64, ZIC3, ZNF148, ZNF384

Column: 12864_2019_6360_MOESM8_ESM.xls-Transcription_Factors_-_Table_1-Table_S8_Transcription_factors_TFs_prediction_for_susceptible_hosts
Caption: factor, erythroid 2 (NF-E2), another NF-kB family member, CCAAT/enhancer-binding protein (C/EBPE) and paired box **8**  Additional file 8: Table S8. Transcription factors (TFs) prediction for susceptible hosts. Network analysis predicted potential TFs underlying the regulation of gene expression, based on the variation of TopDEGs. The output file was manually-curated, and only the TFs found in cattle were classified according to their z-score. TopDEGs TFs were also indicated with their respective modulation and statistical significance. Network object name: network object name in MetaBase®; Actual: number of network objects in the activated dataset(s) which interact with the chosen object; n: number of network objects in the activated dataset(s); R: number of network objects in the complete database or background list which interact with the chosen object; N: total number of gene-based objects in the complete database or background list; Expected: mean value for hypergeometric distribution (n*R/N); Ratio: connectivity ratio (Actual/Expected); z-score: ((Actual-Expected)/sqrt(variance)); p-value: probability to have the given value of Actual or higher (or lower for negative z-score); Input IDs: original probe/gene IDs in the activated dataset(s); Signal: variation of gene expression in log2 FC; p-value2: statistical significance in the differential expression analysis. (XLS 48 kb)
Genes (56): AHR, ARNT, BACH1, CREB1, DBP, EGR3, ELF1, ELF3, ELF4, ELF5, ERG, ETS1, ETS2, FLI1, FOXE1, GFI1, HEYL, HIF1A, HSF2, IRF1, IRF5, JUN, KLF4, LHX2, LHX8, LMX1B, MEIS1, MITF, MYOD1, NFAT5, NFIA, NFIB, PAX8, POU4F2, PPARG, RARA, RARB, RUNX2, RXRA, SMAD1, SMAD2, SMAD3, SMAD4, SP1, SP3, STAT1, STAT3, STAT5A, STAT5B, STAT6, TAL1, TFCP2, TRPS1, VDR, ZNF148, ZNF384
